Paper: PMC12350928
Source: Rummagene, which extracts columns of genes from supplementary tables. Genes are given as human symbols even where the study used another organism, and not in the table's order.

Column: 41419_2025_7890_MOESM1_ESM.docx-2-Genes
Genes (14): BCL2L1, VIM, GAPDH, CCNB1, CDH1, UCHL5, CTNNB1, USP14, SNAI2, MYC, CDH2, ZEB1, CDK4, CDC25C

Column: 41419_2025_7890_MOESM1_ESM.docx-3-Gene_Name
Genes (253): ANAPC4, CDK1, CFAP45, GJA1, TBXAS1, CCDC43, FAM133B, SETMAR, NDUFA13, TRIM4, LLPH, HSPA1L, TMEM63A, TRPS1, C1orf52, HTATIP2, EPHB2, BRME1, SETDB1, RAB11FIP1, RBM44, PARP12, UQCR10, GALNT10, CCDC85B, PPT2, HMOX1, SERINC1, FCF1, PAICS, LMBRD1, SLC7A1, ILF2, KRT4, GCC1, DNAJB6, MAPK14, ANKRD28, TUBE1, SDC4, CHRNA9, ABCB4, FAT1, PRKCA, CDC42EP4, CLDN11, MB21D2, RRP15, ZNF629, UBE3C, HECTD4, ANKMY2, H3-7, DMBT1, BAHCC1, USP35, PSEN1, VPS37A, STT3A, RABGAP1L, LYSMD2, ZNF595, IL1B, ANKRD50, PTRHD1, HMGA2, GGA3, YIPF4, JUNB, SECISBP2, LENG1, CEP76, CDK2, ZBTB7A, HDAC3, STRIP1, PFDN1, UXT, CYFIP2, EIF1B, TTL, HEATR6, EIF4E, MTMR1, RCL1, FGD4, CRTC2, NBDY, PTTG1, SNX16, HMBOX1, PRRC2B, LAMA2, TBC1D13, ATP6V1G1, LRPAP1, ANAPC16, PKHD1, NDUFB5, YIPF3, EEF1A2, IRF2BP2, DNAJC10, CCDC85C, SMG9, OMA1, PRAF2, PSD2, SDF4, DNA2, LPCAT4, HCFC2, CD99, DNAJB4, E2F4, TADA1, CAAP1, TRIM10, SCARA3, LIMD1, TTC9, BCR, DCUN1D5, PRELID1, UNK, MCFD2, ERCC6, NCK2, INIP, COMTD1, CPAP, GUCA2B, SOD1, LSM3, EDEM3, CNOT4, COLEC12, MED12, THADA, MTARC2, RPL36, GTPBP4, CDCA7L, LNPK, ATM, MOCOS, IRF8, TSPYL2, TMEM160, TMEM131, MRPS33, GGA2, SERINC5, MAP3K2, TAF7L, LPGAT1, PRXL2A, TMEM192, HBA2, ZNF593, RNF10, SHMT1, ANKS1A, C12orf57, CDK11A, CHKA, DDX55, RTN3, EIF4EBP2, DSG3, SQSTM1, CD58, PWWP2A, MTIF3, PLPP2, MGME1, EPPK1, RAB4A, TMEM167A, RETREG2, DENND10, ZDHHC13, COX20, ANKRD16, TRABD, MED9, MT1E, MCU, RALGPS2, KCNH7, FAT4, RPTOR, TEPSIN, XPNPEP3, NFRKB, AXIN1, CDK11B, QSER1, PHKA2, FOSB, SNUPN, EFR3A, POLE4, R3HDM2, SPTLC2, GNA12, COX16, GLI3, CCM2, MT1A, HBD, SAMD8, DGCR8, MT1F, RETREG3, ALDH2, UNG, APOL2, DTL, COMMD8, UBTFL1, HPSE, NACC1, BLTP3B, CCDC127, RFXAP, MTUS1, AAAS, POLR3B, CD151, TADA3, DOHH, COX7B, OASL, CCDC9, MICU3, CACNG6, MIB1, SOX7, MIS12, FADS2, NADSYN1, DOCK3, LOXL2, MT2A, NSMCE2, HGFAC, NEK4, GBA1, ALG3, EAF1, LAMC3, NDUFAF3
